Paper: PMC5854482
Source: Rummagene, which extracts columns of genes from supplementary tables. Genes are given as human symbols even where the study used another organism, and not in the table's order.

Column: NIHMS949230-supplement-2.xlsx-Gene_Sets-Custom_Gene_Sets_used_for_GSEA
Caption: of mice results in the upregulation of similar genes to human UM (Figure 3J; **Table S1**)
Genes (258): PCLAF, LRRTM2, FNDC5, TTK, SLC24A2, ADGB, FGF12, CACHD1, ADGRB2, GRM5, ARHGDIG, GRIN1, CDKL5, CFAP20DC, MBNL3, FANCI, SYT16, TROAP, CNTFR, RDH5, MMP16, SPOCK2, DGKK, EPOP, SLC4A11, SGK2, PLCB4, GRIN2C, TOP2A, ADAM12, LRRC4, HS6ST2, RGS11, FOXF1, FRAS1, KIF20B, CENPF, LNPEP, AKAP12, SLC16A4, GDF11, ANKLE1, NDC80, INSYN2A, DNPH1, ZBTB16, KIF2C, CDS1, SLFN13, MRGPRX1, CTTNBP2, CTLA4, DSCC1, AUNIP, TCAP, GRIK4, MPPED2, LCOR, DPYSL4, PFKFB1, CDH10, SNCA, MYBL2, GAL3ST1, MKI67, CCDC40, OTUD7A, PROB1, CACNB4, ITPKA, ACTG2, LRP2BP, SGO1, TENM4, RRM2, SRCIN1, KIF14, GRIK2, KCNC1, BIRC5, NEIL3, SYT3, LINGO3, XKR4, DLG4, CHEK1, COL10A1, CKAP2L, CRACD, NTF4, C8orf34, MYO5C, RAD54L, FAM156B, CEP55, LHFPL4, CD6, MIS18BP1, RGS7, ZNF69, SFMBT2, BRIP1, EFNA4, KIF22, BRINP2, KNTC1, RAP1GAP, ESCO2, FIBCD1, CUX2, BAIAP2L2, RAD51AP1, INSYN1, SPAG5, SLC5A10, RASGRP3, ACTR3B, CCNE2, OSBPL10, XRRA1, HIRIP3, PRC1, FBXO5, HMMR, ATP8B3, NPS, CIROZ, MYBPC2, CDC6, FMNL2, EME1, SMYD3, ELMO3, EXO1, CDCA2, NSG2, DAPL1, ERFE, FXYD7, SKA1, TPX2, ELOVL3, NSL1, CAPNS2, CENPM, ELAPOR2, JPH3, ACAA1, LRRC4B, DENND5B, CCDC136, ERCC6L, KNL1, SCUBE1, CACNA2D1, CCDC18, TMEM47, RAD54B, EFCAB5, TMC8, ARC, KIF23, NUSAP1, PPM1H, NUF2, SHCBP1, KIF20A, AMPH, CENPI, NSG1, DTL, ZNF641, PAM, MELK, MYH7B, NETO2, GPHA2, LAMA3, ARHGEF39, LRFN1, SLC38A3, CNIH2, PCBD1, TBX1, GFRA4, PIMREG, PTPRF, PITX3, KIF11, NCAPH, NWD2, PBK, EFNA3, NCS1, PABPC4L, FAM131C, DDN, LMO1, HS3ST4, ABCC8, ACHE, PCDH11X, STIL, BUB1B, CRMP1, CIP2A, CHRNA7, CDC25C, ANLN, MYH10, CENPE, SULT4A1, ADGRL3, RAD51, STMN1, BAIAP3, DGKI, XKR5, RAB26, RMI2, LMX1B, B3GALT2, PRSS8, KBTBD6, DPF1, CCNA2, PROX1, OIP5, NUDT17, ASPM, UHRF1, PCSK9, BUB1, PDE11A, KIF4A, GABRA2, CITED1, ZKSCAN2, CSDC2, ECT2, PARPBP, DMRTC1B, ISM2, HELLS, KHDRBS3, MZB1, ACTC1, ASB10, CACNB3, DLGAP3, CDH13, BRSK1, GEN1, NKX6-2, CLSPN, CBS, NCAPG, KIF15

Column: NIHMS949230-supplement-2.xlsx-Gene_Sets-Unnamed_1
Caption: of mice results in the upregulation of similar genes to human UM (Figure 3J; **Table S1**)
Genes (338): SLC37A2, GSTP1, SYTL4, GRIN2C, NAGLU, LRRC75A, CYB5R2, PTGDS, NSDHL, PAFAH2, ATP1A1, CDK2, SLC24A5, MYO7A, FIBCD1, TMCC2, SLC41A3, PPP1R16B, HAPLN3, ASB1, IP6K3, OXCT1, CLMN, ITGA9, TCEAL5, TRPM1, SV2B, GNPDA1, MYO16, STPG1, ABHD6, TRPV2, GNE, LMF1, FAM229A, DENND5B, RTL8B, CERK, ATP6V0A1, SNCA, ADCY9, TYRP1, RAPGEF4, EOGT, NAP1L5, ABCC2, NIPAL3, SLC24A4, TM7SF2, VWF, ACAD10, TSPAN1, SNAP47, TEX13B, SMPD1, APH1B, DNAAF8, FABP3, FBXO44, TBC1D9, BEX2, SMIM24, EFCAB6, GGA2, CACNB4, TDRP, STK39, WFS1, BHLHA15, GYG1, TMIE, PKP4, GDAP1L1, SLC25A34, LRRC27, DCLK2, TRPM3, SLC1A6, ACACA, ISOC2, FAM241B, TPCN1, GPSM3, EPHX1, VWA5B2, FAM53B, FMN2, CATSPERD, MYC, TUBD1, RUMY1, L3MBTL2, TMEM202, SARDH, RASD2, FAT3, FAM174B, PEDS1, PCDHA12, ACSF2, SDS, CHCHD10, ADCY7, ANKRD29, IL3RA, EXOC3L1, LPCAT2, LYRM9, WFIKKN2, PPM1H, DOCK3, RMI2, ASIC4, ZFR2, EFCAB9, PLB1, SDSL, CHRNB2, OCA2, CD59, RIMS4, WDR17, RAPSN, HDAC11, MSI1, NEDD4L, SYT9, GAA, PGF, LIG4, DCAF12L2, GALM, TMEM51, TEX2, NAP1L3, PROB1, TGM6, PLA2G2E, ASL, SORBS3, GPR143, ARHGEF11, ASTL, ADORA2A, MGAT4B, DMTN, PDE3A, LIPA, DPP7, WSB2, MAN2B2, ALDH1L1, WASF3, VSIG1, DKK3, PSPN, KYAT3, GRIA4, CIMAP1C, ADGB, CRB2, CHRNB4, CITED1, INSIG2, SLC45A2, UAP1L1, MLPH, PIGB, SCLY, OPTN, DUSP19, IL10RB, RENBP, PRELID3A, PHYHIPL, RASGRP3, CIROZ, PROZ, DYNLL2, MICAL1, BTNL9, TMC8, ECI1, SLCO1A2, PLEKHM1, ATP6V1B2, CAMKMT, PTPRM, RNF157, KIAA0319L, BNC2, C8orf82, RAB27A, FAM219A, MYH7B, MLANA, VEGFB, TBC1D16, DOK5, TYR, RASL10B, LDLRAD3, HSF4, PHF21B, SV2A, RAB5B, SYTL2, TTC21A, HSD17B1, KCNJ13, DIRAS1, SLC46A1, PMEL, NATD1, HNMT, GSTA5, FN3K, GRIN1, TECPR1, SMYD3, TBX2, PAK5, MRGPRX2, ATP6V0E2, ABHD12, HPSE, MET, SLC6A17, SYT16, ASB10, TMEM120B, PPIP5K1, RAB38, CHST10, PCDH12, PIP5K1B, TMEM192, CARMIL3, INPP5A, SORD, XRRA1, BACE2, CHSY3, FMN1, RPS6KA2, SLC18B1, ADHFE1, TMEM268, CRLF1, VAT1, BSN, GABRA4, SGCG, MAPK8IP1, ARHGEF37, MORN2, PSEN2, BRCA1, SYNGR1, PNKD, TVP23A, OPTC, TENM4, RTL8C, NUDT16L1, RAVER2, NEIL2, SGSH, AAR2, NR4A3, CCDC85C, KATNAL2, CCDC15, RCAN3, TSGA10IP, AASS, GABRB3, OSBPL10, IGSF8, LYPLAL1, LBX2, CLCN7, CACNG7, ITPKB, NECAB2, HVCN1, TMEM59L, ADAMTSL4, EXTL1, ARL6IP1, SLC25A43, ATP11A, GPNMB, ZMYND12, NOL3, SLC4A8, MC1R, ADI1, MYRFL, PDE11A, GRIN3B, HEXA, RDM1, TCN2, UTP14C, DCT, MITF, ARHGAP1, C2CD2L, SNX32, CCDC40, PTH1R, TBX1, GPD1, SLC11A2, ST6GAL1, FBLN5, TSPAN10, MPPED2, EEFSEC, ASPHD1, GNB5, NPC1, SKIDA1, LONRF2, MMP16, CTSD, TIGAR, PIK3R3, OMG, CFAP126, ICA1, CORT, VWA8, SNX15, HS1BP3, KCND2, GLMP

Column: NIHMS949230-supplement-2.xlsx-Gene_Sets-Unnamed_2
Caption: of mice results in the upregulation of similar genes to human UM (Figure 3J; **Table S1**)
Genes (183): FCGR2B, GRM7, TMEM119, DSE, TGFBR3, SNAP25, RAB3IL1, RBPJL, SLC6A6, CD207, PTPDC1, LPAR1, TMEM100, HOPX, DCN, AKR1B10, GPR153, KITLG, AKR1C3, FGF7, MMP11, PENK, ZNF608, ZSWIM6, SYT13, IL1R1, CD9, MS4A8, KANK1, CXCL13, IL19, PCDH7, DDR2, CORIN, CALD1, RIPOR2, RUNX1, IL36R, NRN1, SMOX, RNF182, OAF, FAM181B, ANKS1B, MXRA8, IFNGR1, GPC2, EMX2, SSBP2, NFKBIZ, NR2F2, LRIG1, ITM2A, PERM1, SEMA5A, TBX3, PLS3, RASD1, SCARA5, CCL24, SERF1A, UACA, GAP43, PRRX1, VAV3, ARL4D, PLXDC2, TMEFF2, WIPF1, VCAN, BTG1, PARP8, LHFPL6, WNT6, ALDH3A1, GLRX, NET1, ANK3, RASGRP1, CCDC146, FCER1A, PTGES, LTBP1, IGFBP6, PRDM1, CGREF1, SDC4, S100A10, ANTXR1, THSD4, PTGS1, PPIC, EMP1, COLEC12, MATN4, PXDN, CCDC9B, MSX1, DPYSL3, GAS1, CA5B, SSR1, ITGA8, KDM7A, ACKR4, RARRES1, OMD, REM1, MAST1, IL20RA, CAST, CFAP69, CYP26B1, TTC39A, BMP3, SOX2, PDZRN3, LAMB1, TSHZ3, TNNI3, IL16, IGF2, PCDH19, FGF14, PRSS16, CASP12, GLI2, PAK1, ARHGEF3, CHST3, RDH10, CYB561, IL13RA1, ACP3, GPC4, MGP, ITGBL1, ASPA, FHL2, SLC16A2, SCHIP1, FST, EREG, SIX1, AOPEP, ZNF532, ITGA6, TWIST1, KRT23, ROR2, BMAL2, RBMS1, THY1, ANO1, LIF, HTRA1, PRR16, AVPI1, PTK7, AXL, RHOBTB3, NTN1, CDH11, ABHD2, NEFL, FGFR1, FRAT2, WNT7B, IGFBP4, BTG2, CRISPLD2, SPATA13, DYNC2I1, A4GALT, DEMA1, LVRN, CMA1, WIF1, FIBIN, IGFL3, SERINC5, MAF, CDON
